Paper: PMC7116652
Source: Rummagene, which extracts columns of genes from supplementary tables. Genes are given as human symbols even where the study used another organism, and not in the table's order.

Column: v1.xml-Table_1-Mutated_gene
Genes (9): ASXL1 DNMT1 DNMT3A EP300 IDH1 IDH2 TET1 TET2 WT1
